Paper: PMC6053041
Gene lists read by software from the paper's tables and supplementary files (Rummagene). Names were converted to human gene symbols, whatever the organism studied; row order is not kept.

Column: v1.xml-Table_1-Gene_name
Genes (11): LHX8, WDR17, RGS7, NRG3, ZNF583, ZNF582, ST6GALNAC3, MYADM, ST6GALNAC5, ACAN, ASCL1
